Paper: PMC9546753
Source: Rummagene, which extracts columns of genes from supplementary tables. Genes are given as human symbols even where the study used another organism, and not in the table's order.

Column: 12864_2022_Article_8919.nxml--Ranking_cell_line
Caption: Intriguingly, results in Fig. 4a showed that there are only **2**  The top 10 up/down-regulated DEGs in different time points of JEG-3 cellsANKRD1ANKDD1BEHD2FCGR1AZBED6FITM1APODZEB2ROPN1LITPKBZNF221REPS2ASPHD1DPPA4COLQDLG4HSF2BPNLRP1CATSPERECLEC18A
Genes (18): ALKAL2, ARHGEF25, ART4, BTBD19, C11orf52, EDN1, EGR1, HIC1, HOXA5, INO80B, IQUB, IRF8, ITGA10, NPIPA2, REPS2, THBS1, TIMD4, ZAR1L

Column: 12864_2022_Article_8919.nxml--JEG-3
Genes (20): ACKR3, ALPP, CGB2, CH25H, CHRNA1, CNGA3, CXCL11, IFNL1, IFNL3, KRT13, KRT19, KRT75, MX2, NTF4, OASL, POTEG, RGS8, RSAD2, TNFSF14, XAF1

Column: 12864_2022_Article_8919.nxml--U-251_MG
Genes (18): CGB5, CXCL10, ENPP3, FBXO39, GMNC, IFI27, KCNK2, KIAA1210, KLHDC7B, LMOD1, MX2, OAS2, REN, RTL3, SPSB4, TAC1, VGF, ZBP1

Column: 12864_2022_Article_8919.nxml--3_h
Genes (20): ANKDD1B, ANKRD1, APOD, ASPHD1, CATSPERE, CLEC18A, COLQ, DLG4, DPPA4, EHD2, FCGR1A, FITM1, HSF2BP, ITPKB, NLRP1, REPS2, ROPN1L, ZBED6, ZEB2, ZNF221

Column: 12864_2022_8919_MOESM2_ESM.docx-0-gene
Caption: lines from multiple human tissues, including human placental choriocarcinoma cells (JEG-3), human glioblastoma cells (U-25**1**)  Additional file 2: Supplementary Fig. 1. The classification plot of samples from three cell lines based on all the DEGs. Cells were treated with (3, 12, 24 h.p.i.) or without (normal group) ZIKV infection; Supplementary Fig. 2. The expression heatmap of 33 common DEGs among JEG-3, U-251 MG, and HK-2 cells; Supplementary Fig 3. The enriched GO BPs of DEGs from 3 cell lines, including (a) JEG-3, (b) U-251 MG, (c) HK-2 cells. Supplementary Table 1. DEGs in JEG-3 cells of 24h; Supplementary Table 2. DEGs in U-251 MG cells of 24h; Supplementary Table 3. DEGs in HK-2 cells of 24h; Supplementary Table 4. 33 common DEGs and functions in 3 cell lines; Supplementary Table 5. The GO-BP enrichment of DEGs in JEG-3 cells of 24h; Supplementary Table 6. The GO-BP enrichment of up-regulated DEGs in JEG-3 cells of 24h; Supplementary Table 7. The GO-BP enrichment of down-regulated DEGs in JEG-3 cells of 24h; Supplementary Table 8. The GO-BP enrichment of DEGs in U-251 MG cells of 24h; Supplementary Table 9. The GO-BP enrichment of up-regulated DEGs in U-251 MG cells of 24h; Supplementary Table 10. The GO-BP enrichment of down-regulated DEGs in U-251 MG cells of 24h; Supplementary Table 11. The GO-BP enrichment of DEGs in HK-2 cells of 24h; Supplementary Table 12. The GO-BP enrichment of up-regulated DEGs in HK-2 cells of 24h; Supplementary Table 13. The GO-BP enrichment of down-regulated DEGs in HK-2 cells of 24h; Supplementary Table 14. The pathway enrichment of DEGs in JEG-3 cells of 24h; Supplementary Table 15. The pathway enrichment of DEGs in U-251 MG cells of 24h; Supplementary Table 16. The pathway enrichment of DEGs in HK-2 cells of 24h; Supplementary Table 17. DEGs in JEG-3 cells of 3h; Supplementary Table 18. DEGs in JEG-3 cells of 12h; Supplementary Table 19. The GO-BP enrichment of DEGs in JEG-3 cells of 3h; Supplementary Table 20. The GO-BP enrichmentin of up-regulated DEGs in JEG-3 cells of 3h; Supplementary Table 21. The pathway enrichment of DEGs in JEG-3 cells of 3h
Genes (56): ABLIM2, ACTG2, APOL2, C1orf50, C3, CALML6, CARD11, CATSPERE, CCDC134, CD22, CDKN2C, CERS3, CERS4, CMPK2, COLQ, CRISPLD1, CTAGE8, CYP1A1, CYP2D6, CYP2U1, DIO2, DLG4, DTWD2, DTX3L, FAM107B, FAM111A, FUT1, FZD4, GAS7, HERC5, HPN, INPP5J, KIF5C, MT2A, NBEA, NR4A3, PAPLN, PAQR5, PLSCR4, POTEF, POTEG, PPP1R15A, SAMD9, SCN1B, SEMA3D, SLC1A6, TAGLN, TCHH, TMIGD2, TNFAIP3, TUBB2A, ZC3HAV1, ZNF221, ZNF329, ZNF512, ZNF846

Column: 12864_2022_8919_MOESM2_ESM.docx-0-gene_1
Genes (58): AFAP1L2, ANKRD34A, APOBEC2, ARHGAP30, ARHGEF28, ARL4A, BTN3A1, CDC42, CEACAM1, CES1, CFAP53, CHST3, COLEC11, DDR2, DDX60L, DUSP23, ESRRG, FIBCD1, GCA, GJA1, H4C5, HERC6, HESX1, IFI16, IFI6, IFIT5, IL6, ISG15, KLF4, LYPD5, MAOA, MDH1B, MRGPRX1, MTHFS, NAT2, OTUD1, PARP9, PLXDC1, PMAIP1, POTEI, POU3F2, PPARGC1A, PPM1K, PTPRO, RNF32, SMIM22, SPAG17, SPANXB1, SPMIP5, STX11, SULT2A1, SYNPO2, SYT12, TMEM163, TMPRSS3, TNFSF9, ZC4H2, ZFP36

Column: 12864_2022_8919_MOESM2_ESM.docx-0-gene_2
Genes (54): APOL1, BDKRB2, BTBD19, CACNA1S, CCDC102B, CCL5, CDH4, CTSS, DAAM2, DDX60, DHX58, EFCAB10, EGR1, EMX2, FAM149A, HSH2D, IFI27, IFIH1, IFIT1, IFIT2, IFIT3, IFNL1, IFNL3, IL1A, IRAG1, ISG20, JUN, KCNV1, KRT17, LRRC75A, LURAP1L, MYO15A, NR2F1, NT5DC4, NWD1, OAS1, OAS3, PLAAT4, POLN, RFTN1, RIGI, RND1, RSAD2, RTL9, S1PR5, SLC45A3, SMIM9, SPATA32, SPATC1L, SPRY2, SVOP, TNF, TPPP, TRANK1

Column: 12864_2022_8919_MOESM2_ESM.docx-1-gene
Genes (410): ABCA10, ABCB11, ABCD1, ABHD16B, ABHD17C, ACER2, ACKR3, ACO1, ACP5, ADAM12, ADAMTS6, ADAR, ADGRF3, ADPRM, AFP, AHNAK, AHNAK2, AHRR, AK4, AKR1B10, ALPP, ANKLE1, ANKRD37, ANKZF1, APCDD1L, APOBEC3B, APOBEC3F, APOBR, AR, ARHGDIB, ARHGEF2, ARRDC3, ASTN1, ATOH8, ATP2B4, ATP8B1, BACH2, BAMBI, BIRC3, BRI3, BRINP1, BTG1, C17orf67, C4B_2, C7orf57, CAPN3, CASP7, CASTOR2, CAVIN3, CBX4, CBX5, CCDC144A, CCDC30, CCDC71L, CCDC80, CCT6B, CDC14A, CDH5, CDK5R2, CDKL3, CDON, CEBPB, CEL, CERK, CERS1, CFAP126, CFAP184, CFAP53, CFAP70, CGB1, CGB2, CGB5, CGB8, CHD5, CHRD, CLMP, CMTR1, CNBD2, CNGA3, CNP, CNR1, COL17A1, COL6A3, CPLX1, CPT1B, CRYAB, CSRNP1, CX3CL1, CXCL10, CYP27C1, CYP4F11, DAB1, DACT3, DAPK2, DCHS2, DCLK1, DIO2, DIRAS2, DNAAF3, DNAJB9, DNAJC12, DOK6, DPYSL2, DUSP5, EGFR, EID2, EML2, EN2, ENDOG, ENG, ENPP2, EPB41L3, ERAP1, ERMP1, FAABTP, FAM162A, FAM20A, FAM229A, FAM81A, FAM89A, FAS, FBN2, FBXL6, FBXO16, FBXW10B, FGF11, FGF13, FGFRL1, FITM2, FLG, FLG2, FOXD4, FOXD4L1, FOXS1, FREM2, FSCN2, GAA, GABRQ, GADD45B, GALNT6, GATA6, GBP4, GFAP, GLIPR1L2, GLTPD2, GOLGA6L4, GPNMB, GPR161, GSDMD, GUCA1B, H1-0, H2AC6, H2BC12, H3C6, HAP1, HAS2, HCN3, HDX, HEXIM2, HIP1, HIPK2, HK2, HMCN1, HOXD3, HPCA, ID1, IER5, IGDCC4, IGFBP2, IL11, IL15, IL32, ILDR2, ISLR, ITGA10, ITGBL1, JPH4, JUND, KAZALD1, KCNAB2, KCNC3, KCNC4, KCNG1, KCTD12, KDM4D, KDR, KIAA1549L, KLF10, KLF12, KNL1, KRT13, KRT15, KRT19, KRT7, KRT75, KRT8, KRT81, KSR2, LAT2, LEPR, LIN37, LIPA, LIPG, LONRF2, LPP, LRP3, LRRC37B, LRRC56, LTBP2, LTF, LURAP1L, MACROD1, MAEL, MAGEA2, MAL, MAOA, MAP2K6, MBNL3, MDGA1, MEGF6, MICAL2, MICB, MICU3, MMP16, MMP19, MMRN2, MOB3C, MPP4, MST1R, MTCL2, MTUS1, MXRA8, MYCN, MYD88, MYO7B, NACC2, NEGR1, NFIL3, NFKB2, NFKBIL1, NFKBIZ, NIN, NKAIN3, NKX2-1, NKX6-1, NOMO3, NPAP1, NPIPB9, NR3C2, NTF4, NUDT17, NUDT18, OGDHL, OLIG1, OPTN, P4HA1, PADI3, PALM3, PANO1, PAOX, PCDH1, PCDHGA8, PDE4B, PDZRN3, PEX11G, PHF21B, PLAC1, PLAG1, PLCB4, PLEKHA5, PLPP3, PLPP4, PMAIP1, PNRC1, PODXL, POMK, PPARGC1A, PRKAR2A, PRKD2, PRKRIP1, PRR11, PRR22, PSD4, PTGES, PTGES3L, RAB3A, RAB3B, RAET1G, RAPGEFL1, RASGRP1, RASIP1, RBM43, RCAN1, RELL2, RFLNB, RGS8, RHOBTB3, RNF112, RNF122, ROR2, ROS1, RPS10-NUDT3, RSAD2, SACS, SAMD11, SAMD3, SAMD5, SCARA3, SCART1, SCG5, SCML1, SCN3B, SELENOP, SEMA3B, SEMA3F, SEMA5A, SEMA7A, SERINC2, SERTAD1, SFN, SFT2D2, SH3GL2, SIX1, SLC12A8, SLC16A3, SLC16A7, SLC25A45, SLC26A11, SLC26A2, SLC30A3, SLC4A4, SLC4A5, SLC4A8, SLC6A8, SLFN5, SLIT3, SMPD3, SNORC, SNTB1, SORL1, SOX18, SOX3, SP140L, SPATS2L, SREBF1, STARD4, STC1, STX11, SYCP2, SYT3, SYTL3, TAGLN, TAS2R3, TBC1D5, TBKBP1, TBX2, TCEA3, TCF7, TCIM, TECTA, TENM3, THUMPD2, TIMP3, TIPARP, TMEM108, TMEM158, TMEM200C, TMEM86A, TMEM88, TMOD2, TMPPE, TMPRSS9, TNFSF13B, TNS1, TRHDE, TRIM26, TRIM46, TRPM3, TSGA10, TSSK1B, TTLL3, TTPA, TUBB4A, UNC5CL, URGCP-MRPS24, USP25, USP43, VIT, VNN1, VWCE, WHAMM, ZCCHC12, ZCCHC2, ZDHHC11, ZFP36, ZGLP1, ZMYM5, ZNF14, ZNF20, ZNF222, ZNF296, ZNF44, ZNF461, ZNF469, ZNF488, ZNF563, ZNF596, ZNF610, ZNF747, ZNF835

Column: 12864_2022_8919_MOESM2_ESM.docx-1-gene_1
Genes (404): ABTB3, ADAM11, ADAMTS1, ADAMTS13, ADCY10, AGRN, AGTRAP, ALDH1L1, ALDH8A1, AMY2B, ANGPTL4, ANKK1, ANKRD24, ANKRD31, AOC2, AOC3, APOBEC3D, APOE, ARC, ARHGAP27, ARHGAP4, ARID5A, ARK2C, ASGR1, ASPHD2, ASPRV1, ATP2A1, AURKC, AVPI1, BCL11B, BEND5, BEX1, BHLHE41, BMP5, BOLA1, BORCS8-MEF2B, BTC, C11orf96, C16orf86, C19orf38, C1orf162, C2, C2orf72, C3AR1, C5AR1, C6orf15, CACNA1G, CACNG7, CARD14, CASP10, CASQ1, CASS4, CAVIN2, CCDC116, CCDC184, CCND2, CCR10, CD14, CD34, CD68, CDKN1A, CEBPA, CEBPD, CFH, CHAC1, CHGB, CHRNB1, CHRNE, CHST15, CIART, CILP2, CITED2, CITED4, CLDN1, CLIC2, COL11A1, COL11A2, COL4A3, COLEC11, COLQ, COPZ2, COXFA4L2, CPEB3, CREBRF, CRLF2, CTH, CTSS, CXCL16, CXCL2, CXCR6, CYB5R2, CYP2B6, CYP2E1, CYTH1, DBP, DCDC2B, DDIT3, DIPK1B, DLX2, DNAH10, DNAH17, DNAI3, DNALI1, DRAXIN, DTX3L, DYSF, EBI3, EFCAB5, EFNA3, EHF, EIF2AK2, EIF4EBP3, ELFN1, ENAM, EPHB1, ERAP2, EXD1, F3, FA2H, FAAH, FAM117A, FAM131C, FAM186B, FAM227A, FCGR2A, FHAD1, FITM1, FLACC1, FLNC, FOXF1, GADD45A, GARIN5A, GARIN5B, GBP2, GBP5, GDA, GDF15, GGT1, GIPR, GLI1, GLS2, GPR146, GPR35, GPR68, GRAMD1B, GRAMD1C, GREM2, GRIK5, GRIN2C, GRIN2D, GRINA, H1-2, H2AC13, H2AC16, H2AC18, H2AC25, H2BC21, H2BC26, H3C2, HAS1, HBA2, HEXD, HIP1R, HOXB4, HOXB5, HOXB9, HOXD4, HTR7, IDO1, IER2, IER3, IFITM10, IGF2, IGFBP4, IGFBP7, IL16, IL1A, IL7, INAVA, INHBE, IQCN, IRF9, ISL2, ITGA11, ITGB2, ITIH4, JUNB, KCNE2, KCNIP1, KCNK9, KCNMB2, KCTD16, KLF15, KLLN, KLRG1, LAMA1, LAMC2, LAPTM5, LDB3, LGALS3BP, LGI4, LINGO3, LIPH, LMNTD2, LRGUK, LRRC4B, LRRTM2, LSMEM1, MAB21L1, MAFF, MAK, MAP1LC3B2, MAP3K8, MAP4K1, MAP7D2, MDK, MELTF, MGAM, MGP, MILR1, MLC1, MLKL, MMP10, MOV10, MOV10L1, MPZ, MST1, MSX1, MTUS2, MUC20, MYH15, MYH3, MYLIP, MYLK3, N4BP1, NAALAD2, NAPA, NFASC, NFKBIE, NIPAL1, NLGN3, NLRP1, NOCT, NPIPB6, NPIPB8, NR4A2, NR4A3, NRN1, NRN1L, NT5C3A, NTNG2, NYAP1, NYAP2, ODAD4, OLFM2, OSGIN1, OVGP1, P4HA3, PAPPA2, PARP8, PARP9, PCSK1, PCSK1N, PDCD1LG2, PDK1, PELI1, PER1, PFKFB4, PGCKA1, PGM5, PHYHIPL, PIH1D2, PIK3IP1, PINLYP, PIWIL2, PKLR, PLEKHF1, PLIN1, PML, PPFIA3, PPP1R15A, PPP1R3C, PRDM8, PREX2, PRKCQ, PRLR, PRR16, PRRG4, PRSS27, PSMB10, PSME1, PSME2, PSORS1C1, PSORS1C2, PTGER4, PTK6, PTPRH, PWWP2B, RAI2, RASEF, RASGRP3, RBCK1, RELB, RFPL4A, RGS2, RHBDD3, RHEBL1, RILP, RIMKLA, RNF43, RORA, RSPH4A, RYR2, SAXO2, SCX, SELL, SERPINF2, SESN2, SH3TC1, SHC4, SHISA2, SIRT4, SLC10A4, SLC12A3, SLC16A6, SLC25A28, SLC2A3, SLC3A1, SLC6A12, SMOX, SMPDL3B, SPMIP6, SPSB1, SPTBN5, SQOR, SRCIN1, SSTR2, STC2, STEAP1, STING1, STRC, SYBU, SYNPO2, SYT2, SYTL2, TAF7L, TBC1D3C, TBR1, TDRD7, TENT5A, TF, TG, TGM1, TH, TINCR, TLL2, TMEM132A, TMEM171, TMEM198, TMEM253, TMEM255B, TMEM40, TMEM45A, TMEM62, TNFRSF13C, TNFRSF8, TNFSF18, TPTE2, TREX1, TRIM14, TRIM25, TRIM34, TRIM38, TRIM67, TRIM74, TRPC4, TSC22D3, TTC21A, TYMP, UNC13A, UNC79, VEGFA, VIP, VSIG10L, WDR49, WIPF3, WNK4, ZC3HAV1, ZFP69, ZFYVE28, ZNF385B, ZNF385C, ZNF425, ZNF433, ZNF441, ZNF474, ZNF606, ZNF625, ZNF627, ZNF709, ZNF763, ZNF773, ZNF844, ZNF878

Column: 12864_2022_8919_MOESM2_ESM.docx-1-gene_2
Genes (414): ABCA4, ABCA9, ABCG1, ACHE, ACSL5, ACSM3, ACTN2, ACTN3, ADAMTS14, ADAP1, ADGRE1, ADM, AKNAD1, ALB, ALOXE3, AMY2A, ANGPT2, ANGPTL6, ANKDD1B, AP3B2, APOBEC3G, APOL1, APOL2, APOL3, APOL6, ARHGAP9, ARRDC4, ART3, AS3MT, ATF3, ATP10A, ATP12A, ATP6V0A4, AVIL, AZGP1, B2M, BAHCC1, BASP1, BATF2, BBC3, BCO1, BEST1, BNIP3, BST2, BTN3A1, BTN3A2, BTN3A3, C11orf86, C1QTNF4, C1R, C1S, C3, C5orf46, C6orf58, CA12, CA9, CACNA1I, CACNA2D4, CACNG8, CALB1, CAMKV, CARD16, CARMIL3, CASP1, CCDC154, CCL5, CCM2L, CD200R1, CD22, CD69, CDH22, CDK18, CEACAM1, CEMIP, CEP15, CFAP43, CFAP57, CFB, CH25H, CHRM5, CHRNA1, CIMAP1B, CLEC7A, CLTRN, CMPK2, CNTFR, CPA2, CPLX3, CPXM1, CRABP2, CSAG3, CTAGE15, CTXN2, CXCL11, CXCL3, CXCR5, CYP21A2, CYP2J2, DCC, DDIT4, DDIT4L, DDO, DDX60, DDX60L, DEUP1, DHRS2, DHX58, DLL1, DMBT1, DMGDH, DMKN, DRD4, DUOX2, DUSP15, ECM2, EGLN3, ENKUR, EPS8L2, ETV7, EVX1, EXTL1, FAAH2, FAM167A, FAM181B, FAM194C, FAM209B, FAP, FBXO39, FBXO6, FCGBP, FCGR1A, FCRLA, FES, FLT3LG, FOS, FOSB, FOXA3, FOXJ1, FRZB, FST, FSTL5, GBGT1, GBP1, GBP3, GCH1, GCNT4, GJD3, GLRA2, GMPR, GOLGA6A, GOLGA7B, GPD1, GPR62, GPRC5C, GRIA1, GRID1, GRIP2, GSTO2, GZMM, HAVCR1, HCLS1, HELZ2, HEPACAM2, HEPH, HERC5, HERC6, HES4, HES7, HFE, HLA-A, HLA-B, HLA-C, HLA-DOB, HLA-E, HLA-F, HLF, HORMAD2, HOXB8, HRK, HS3ST5, HSH2D, HTR6, HYDIN, IFI16, IFI27, IFI30, IFI35, IFI44, IFI44L, IFI6, IFIH1, IFIT1, IFIT2, IFIT3, IFIT5, IFITM1, IFITM2, IFITM3, IFNL1, IGFN1, IL12A, IL15RA, IL17RE, IL22RA1, IL23A, IL4I1, IRF1, ISG15, ISG20, KCNH8, KCNN1, KLF4, KLHDC7B, KMO, KNDC1, KYNU, LAP3, LBH, LGALS9, LIN28A, LMO2, LRRN3, LTA, LTK, LY6E, MAFB, MAPK8IP2, MATN1, MATN4, MFNG, MLXIPL, MMP13, MUC3A, MUC6, MX1, MX2, MYO1A, MYOM3, N4BP2L1, NAT16, NCALD, NCAN, NCF1, NCF2, NDRG1, NEURL3, NFATC4, NGFR, NIM1K, NKD1, NKPD1, NLRC5, NMI, NOD2, NPTX1, NR1D1, NR1H4, NT5E, NUPR1, NUPR2, OAS1, OAS2, OAS3, OASL, OGFR, OOSP1, OPRD1, OR1F1, OR7D2, OTUD1, PACRG, PARP10, PARP12, PARP14, PATL2, PAX2, PAX5, PCDHA3, PDE10A, PDE4C, PHF11, PIK3AP1, PIK3R6, PLA2G4C, PLAAT2, PLAAT4, PLAC8, PLCH2, PLEK, PLEKHA4, PLEKHG6, PLG, PLSCR1, PLVAP, PNLDC1, PNPLA1, PNPT1, PPFIA4, PPM1K, PSMB8, PSMB9, PTGER3, PTP4A3, PTPN6, PWWP3B, PYY, RAB20, RAB3D, RAET1L, RASL10A, RCAN2, REC8, RELN, REM2, RIGI, RND1, RPS6KA6, RRAD, RSPH1, RTL9, RTP4, S100A14, SAMD9, SAMD9L, SAMHD1, SAT1, SCN3A, SCRT1, SDK2, SEC16B, SEMA4A, SERPING1, SHFL, SHH, SHOC1, SLC11A1, SLC15A3, SLC5A4, SLC6A13, SLC6A15, SLC8A2, SMIM24, SOCS1, SOST, SOWAHB, SOWAHD, SOX30, SP100, SP110, SP8, SPANXN1, SPATA18, SPATA32, SPDEF, SPEF1, SPINK1, STAT1, STAT2, STIMATE-MUSTN1, SULF1, SYT5, TAL2, TAP1, TAP2, TAPBPL, TBX4, TCAF2, TFAP2E, TFR2, TGM4, THEMIS2, TIE1, TLDC2, TLR3, TMEM100, TMEM151B, TMEM229B, TNFAIP3, TNFAIP6, TNFRSF10D, TNFRSF11A, TNFRSF14, TNFRSF9, TNFSF10, TNFSF14, TNFSF8, TNNC2, TNXB, TRANK1, TRIM21, TRIM22, TRIM5, TRIM69, TSPYL6, TTC9B, TTLL6, TUBAL3, TXLNB, TXNIP, UBA7, UBE2L6, USP18, VCAM1, VGLL2, VWA3A, VXN, WARS1, WDR93, XAF1, YPEL4, ZC3H12D, ZMAT4, ZNF442, ZNFX1
